Paper: PMC12869252 (part 7 of 12)
Gene lists read by software from the paper's tables and supplementary files (Rummagene). Names were converted to human gene symbols, whatever the organism studied; row order is not kept.

Column: mmc1.xlsx-ST8-Unnamed_520
Genes (45): NID1 CTHRC1 SERPINA9 NPTX2 RAB2B IMPACT TNF CD22 SIGLEC1 KAZALD1 DRG2 CLMP FCGR2B NFASC GORASP2 DNPH1 PCDH7 TF SNAP23 MDK NFIC PRSS53 PSAPL1 KRT18 FADD COQ7 CFB MYCBP2 NUDT5 NRCAM PDZD2 NINJ1 GRPEL1 SSC5D GOLGA3 PODXL SCG3 TANK CD300A PPP1CC SHMT1 CD2 LILRB2 FXN DTYMK

Column: mmc1.xlsx-ST8-Unnamed_521
Genes (45): ITGB7 FMNL1 RGMB SELE CSF1 SELPLG CFI SLURP1 SCARF1 MYOC PLEKHO1 GMFG CDH3 FABP4 TBCC SERPINE2 BMP6 PIKFYVE EVI5 CD69 CD276 SMOC1 PEAR1 PTPN1 SNAP23 GGH SIGLEC1 METAP1D ANGPT2 ACYP1 ENAH SNX9 PRSS27 NAMPT PDGFA PTK7 SERPINE1 RBPMS2 TBC1D5 PSIP1 PODXL2 LRRN1 SPINK1 FES ADAMTS15

Column: mmc1.xlsx-ST8-Unnamed_522
Genes (45): FAM13A LY6D SERPINA1 PTEN DNAJC6 CEACAM1 NPTXR CCDC80 C1GALT1C1 STXBP3 QSOX1 ANXA3 CNTNAP2 AKT1S1 GLO1 IL18 TRIM21 MAMDC2 RNF43 NEXN BCHE ADAM23 TBCC CCL27 GPD1 LIF RETN XG L1CAM CHI3L1 RGMA THBS4 ING1 RBPMS2 SHMT1 RBP7 PRRT3 ITGA2 TOR1AIP1 MSR1 NGFR LMOD1 IDUA WFIKKN1 TJAP1

Column: mmc1.xlsx-ST8-Unnamed_523
Genes (44): XRCC4 SLITRK2 STC2 CD7 UROD BAG4 NFKBIE SUSD1 VSIG10L CA12 LSP1 COL6A3 WFDC1 SMTN GLRX IL17D MIF ACE2 SOD3 DPP4 THBS4 AP3B1 TLR2 ARF6 VSIG2 ACY1 CIT ANG TJAP1 NOS1 NCS1 TWF2 RILPL2 SPOCK1 PLAUR HPGDS S100A4 TACSTD2 ENO2 MINK1 ADAMTS4 SNX9 IMPACT LAMA4

Column: mmc1.xlsx-ST8-Unnamed_524
Genes (44): GGT1 DPEP2 BAMBI CXCL10 DGCR6 TFPI FLI1 CHRDL1 MYCBP2 LGALS4 TLR2 IL3RA CD79B BIRC2 CD14 ACHE BAIAP2 PDGFC LRRN1 CLGN PRKAR2A NPPC POF1B ZBTB16 STXBP3 MYOC SERPINE2 STX1B AREG EPHA4 SERPINB1 CDC27 MRPL52 RTN4R SAMD9L NUDT5 ENTPD2 TCN1 C1QTNF6 NOS3 BNIP2 ST6GAL1 VMO1 PLA2G2A

Column: mmc1.xlsx-ST8-Unnamed_525
Genes (45): PLIN1 CASP2 DHRS4L2 STXBP1 CLSTN3 FLT3LG CD79B OXCT1 ANXA3 NEXN TCN2 HHEX C1GALT1C1 EGFR SIGLEC10 PLIN3 TFF1 TOR1AIP1 SERPINA5 ADAMTSL5 CCL21 ATXN3 ARF6 HEXIM1 NOS1 LGALS8 PCDH1 TBC1D17 NFX1 FAM171B CD38 MOCS2 ZBTB16 CD86 CXCL5 LPCAT2 GALNT3 HGF AOC3 GFAP NAA10 CAMKK1 RCC1 LCP1 TFF3

Column: mmc1.xlsx-ST8-Unnamed_526
Genes (45): FXYD5 AP3B1 SMOC2 MFAP5 BAIAP2 SBSN DRG2 HMOX1 VNN2 APBB1IP FXN CASP7 ATXN3 SERPINB8 PODXL2 CD34 PPM1F PCYT2 CIT PFKFB2 PDGFB DNAJC21 HCLS1 CRTAC1 CASP10 SCN4B LRRFIP1 NCR3LG1 LRPAP1 HNMT RWDD1 IL1R2 TNXB IL33R PTPRZ1 TDRKH GCC1 ROBO2 VIT CTHRC1 CD209 GPD1 ROBO1 IL1RN NFX1

Column: mmc1.xlsx-ST8-Unnamed_527
Genes (45): RAB2B AOC3 EVI5 FGF12 SPINT1 CA4 SYAP1 PDGFB DSC2 AKT1S1 BMP6 DGKA GP1BA TACSTD2 DTYMK CDNF LAT PTGR1 SPINK1 CST7 TNFRSF21 PPM1F GMFG CLEC4A CD36 THOP1 OLR1 PTN ITPA AIF1 CETN2 FCGR2B C1QL2 APOL1 ARL13B NAMPT SNX5 BID CPXM2 OSCAR RGMB LSP1 PVR YWHAQ RABEP1

Column: mmc1.xlsx-ST8-Unnamed_528
Genes (45): GGT1 CD300LF PKD2 CEP85 ENTPD5 CCL17 NEXN FES ROR1 CD302 ALDH5A1 LDLRAP1 HEPH LIF C1QL2 CSF2RB GNPDA2 GLRX LILRB1 IL12B ENDOU NPTX2 LILRB2 B3GNT7 BACH1 LPP JAM2 CD4 MPHOSPH8 TNFRSF11A AMIGO2 STX1B TIPE2 GZMA FLT4 CCDC134 S100A14 NPTXR FGFBP3 NXPH3 PI3 FXN TJAP1 TNIP1 MSR1

Column: mmc1.xlsx-ST8-Unnamed_529
Genes (45): EHBP1 GDF15 SIL1 MZB1 LRIG3 SMTN KLRD1 EGFLAM PLAU SMAD3 KLK10 VSIG10L ARSB RBPMS2 PRSS22 NAA10 CHI3L1 INHBB LAG3 PLEKHO1 LILRB5 ITGBL1 ZFYVE19 DPT ESYT2 BTN2A1 GMFG CEP85 FNDC1 NFIC CLSTN2 MECR BLNK C1RL HHEX ADAMTSL2 TLR2 THBS2 KAZALD1 TMEM106A SCN4B C2CD2L CLEC4D CEP170 CPB1

Column: mmc1.xlsx-ST8-Unnamed_530
Genes (44): CSF3R C5 SCARA5 CD163 MYO9B ACADSB CTSH PPP1R2 CPQ TIE1 TINAGL1 QPCT AMN MFAP5 NPL LIF IL17D DBN1 RAB2B FGD3 PADI2 CPXM1 LRG1 SELPLG ISM1 THOP1 WNT9A ADAMTSL5 GIMAP7 S100P DNER BNIP2 PLEKHO1 CUZD1 IGSF3 ACHE LTBP2 HCLS1 LTB HSPA1A CSF3 PRTG STX1B ZBTB16

Column: mmc1.xlsx-ST8-Unnamed_531
Genes (44): CSPG4 F10 ITGA2 IST1 TP53 NFASC SDK2 IL15 LMNB1 CASP10 AKT1S1 PTPRS ESYT2 ATXN3 DLL1 LY96 IL19 GLRX VCAM1 PCDH1 SERPINE2 GDF15 PVR CD27 IL18 ASGR1 PLA2G2A LILRB4 RCOR1 SYAP1 CALCOCO2 PCOLCE PHACTR2 ITGAL SNAP23 BOC BCHE SLITRK1 HS6ST2 MZT1 IFT20 DHRS4L2 CST6 ANXA3

Column: mmc1.xlsx-ST8-Unnamed_532
Genes (45): ERN1 IL33R PAG1 CD248 CCND2 SLMAP PSMD1 COL6A3 NIT1 EFNA4 DNAJA2 DNAJC21 TBCC CETN2 IL18R1 TIMP4 PPCDC SERPINE2 GZMA TCL1A BAIAP2 PDZK1 DFFA PTPRM PNLIP SDC1 HMOX1 MYOC NFYA NT5E MED18 CLEC1A AIFM1 PTH1R NCS1 ENPP2 HNMT CDH5 CD69 CRIM1 AIF1 CAMKK1 C1GALT1C1 NID2 CAPG

Column: mmc1.xlsx-ST8-Unnamed_533
Genes (45): RBFOX3 CD200R1 C1QTNF5 TF CHGB ARHGEF1 TEK GIMAP7 PSRC1 TXNRD1 PGF NHERF1 CDON LEO1 PADI2 GLRX LILRB4 S100A14 CPM EIF4G1 MRI1 PODXL2 PNMA1 WFIKKN2 TARBP2 CIT OLR1 BRSK2 DTX3 EGFLAM TLR2 NAMPT NCR3LG1 GALNT2 TREM2 PTGES2 CDH3 CD27 DNAJC6 ANXA10 AXL TYRO3 MB TIPE2 TNIP1

Column: mmc1.xlsx-ST8-Unnamed_534
Genes (45): CDKN1A MAP2K1 CPVL RETN ENDOU TNFRSF10B SMAD3 SEMA7A MTHFSD NTRK2 PNLIP FKBP7 DNAJC9 FXN IL32 MCTS1 LCN2 IGSF9 RCOR1 LY75 FAM171B PTGR1 QSOX1 SPINK1 ST6GAL1 MMP7 ZFYVE19 SNRPB2 TFPI AMOT A1BG TXNDC15 PLAT VSIG10L ZBTB16 CPA2 AKT3 ACP6 HS3ST3B1 LIFR CACYBP CXCL13 SMTN DNER EPHA2

Column: mmc1.xlsx-ST8-Unnamed_535
Genes (45): GFRA1 NT5C C1GALT1C1 HMGCL ICAM2 IL18 TNFRSF1B TNFSF13 VMO1 RBM17 PTPRC KLKB1 IQGAP2 LAMP3 CFC1 SORBS1 SPRR3 TGFBR1 MAN2B2 PPP1R2 STX1B C2CD2L NCAM1 SLMAP EVI5 THBD SCARF2 DGCR6 MTDH CD83 FLI1 MAMDC4 SFRP4 GMFG MSR1 ATXN3 TIE1 BNIP2 ACADSB PTPRZ1 PHYKPL CDHR1 SYT1 CHAC2 TNFRSF21

Column: mmc1.xlsx-ST8-Unnamed_536
Genes (45): CTSH GALNT3 MZT1 NDUFA5 CD276 LDLR ADAMTSL5 TARBP2 IPCEF1 CXCL3 LRIG1 OMD PAG1 CTHRC1 SERPINE2 PVR TACSTD2 CD7 FGF12 TNFRSF12A PRKAB1 BAMBI PMS1 DGCR6 SERPINA3 COLEC12 PDGFRA BCL2L11 TNFRSF4 CALCOCO2 NPTX2 PEAR1 GPNMB MAP2 ITGA2 KRT19 IGFBP3 IL1R1 SFRP4 GBA1 CPLX2 FXN VCAM1 SERPINE1 S100A14

Column: mmc1.xlsx-ST8-Unnamed_537
Genes (44): GPNMB TNFRSF19 CD22 LATS1 TNFSF14 MUC13 CPXM2 PMM2 L3HYPDH CDCP1 SOX9 CD93 GCC1 SIL1 FGL1 MAPK9 BAIAP2 EFHD1 DHRS4L2 WFDC2 NXPH3 CTSC IFT20 PNMA1 KLRD1 CD200R1 COL15A1 GMFG ANXA3 SDC1 PLA2G15 PPP1R12A CASP10 C1GALT1C1 CDKN1A LBR RGMB ANGPTL7 GBA1 HS6ST1 CCL20 AIFM1 CD69 RRM2B

Column: mmc1.xlsx-ST8-Unnamed_538
Genes (44): SIAE MZT1 IL3RA ACAN MASP1 ALCAM DNAJC6 GLB1 ADAM23 CD300LG RNASE6 CD274 FCGR3B CXCL16 SCN4B FNDC1 ARHGEF1 SCARF1 HMGCL NOTCH3 FGFR2 TNFRSF8 KLK10 S100P RRM2 SEMA6C NFKB1 REEP4 ICAM2 LAT PDGFB PPCDC C1QL2 XG TCOF1 TTF2 MME LRG1 CLEC4A PNLIP GBA1 LYN MERTK DNAJC21

Column: mmc1.xlsx-ST8-Unnamed_539
Genes (45): GGACT MYOC KLK7 CD300A PTPRN2 SEMA6C PPP1R14A FKBP7 GIMAP7 EIF4G3 CD6 VSIG10L TXLNA PHYKPL SCRG1 SNX5 PDGFB SLC27A4 TPK1 RELT FCN2 BRSK2 TNFSF10 CAMKK1 ACY1 RECK LDLRAP1 THOP1 HTRA2 SUGP1 AMFR RSPO1 COL6A3 CUZD1 MTDH SERPINB6 CFB PTP4A3 CD72 SUSD1 SEC31A PSPN TNFRSF6B S100A14 MET

Column: mmc1.xlsx-ST8-Unnamed_540
Genes (45): EPHA4 ADAM12 WIF1 CMC1 ADAM9 CX3CL1 ANGPTL2 BNIP2 GBP1 ACVRL1 ZHX2 LIPF THY1 DPT ADAM22 RRM2B PRSS8 MYH9 RARRES1 ESYT2 PPP1R14A FAM20A IL6R L3HYPDH PPP1CC RGMA KRT8 TLR1 MRPL46 ANGPTL1 CHAD SSH3 ACADSB CD86 CD200 TK1 CLEC4M FLI1 LY96 SMAD3 COMT CPVL KLRK1 SLAMF8 TNFRSF10A

Column: mmc1.xlsx-ST8-Unnamed_541
Genes (45): CALCOCO2 MIF AGT ADAMTSL4 NINJ1 DBN1 STK24 CD300LG CD79B EGFR DHRS4L2 TIE1 FMNL1 LTBP2 CALCB PARP1 PMS1 SCARA5 MB GDF15 PADI2 ENO3 FABP3 NFKB1 SORCS2 PPP1R9B NCS1 TPSAB1 CDH1 MATN2 MTDH LPCAT2 PBLD SDC1 C1QA GCC1 MAN2B2 PTPN1 COL5A1 ORM1 ARHGAP25 CYB5R2 ENAH RNF41 KLRF1

Column: mmc1.xlsx-ST8-Unnamed_542
Genes (45): SPINT2 LAT GALNT7 TNR RNASE4 CD2 TNFSF8 RILP CEP85 XIAP CHRDL1 VSIG10 VCAM1 SOD3 CRIM1 CD209 NAMPT KLF4 SYT1 CD58 TRAF3 GNLY PILRB CD72 DPP4 SEC31A OGN RCOR1 PPIF PROS1 SIGLEC10 JAM3 TEK DHRS4L2 FCGR3B NEB IL17RA GBP1 C1QL2 CCER2 MAMDC2 PDGFA PTH1R CPM IL1R2

Column: mmc1.xlsx-ST8-Unnamed_543
Genes (44): LMNB1 HMOX1 IGSF9 ASGR1 CPA4 NEXN CDC26 ABL1 PCDH7 GLIPR1 HAVCR2 DGKA LAP3 HSPG2 SHMT1 APOL1 NIT1 CDON APBB1IP PLXNB3 CR2 TSC22D1 AIFM1 LDLRAP1 CPXM2 LILRB2 SLMAP KRT19 NOTCH2 CCL21 PMS1 PPP1R12A CD109 TNFSF13B NRCAM TFPI2 BIRC2 WIF1 ESYT2 CD69 AGRN BPIFB2 TNFRSF10B VCAN

Column: mmc1.xlsx-ST8-Unnamed_544
Genes (45): PRSS27 PADI2 TIGIT PTS CSF2RA FBP1 SEMA3G GPRC5C ARHGEF1 ARHGAP25 EPHA1 ARID4B SERPINB9 ENDOU GPR37 RNASE3 ST6GAL1 LPO SMOC2 SELPLG CFHR4 CA12 TARBP2 KLK7 TNIP1 LTB DNAJC9 TTF2 JAM2 CLMP PCYT2 TNFRSF1B CD48 SNX9 LATS1 PPP1R12A FSTL3 HAVCR2 LRFN2 ASPN EFNB2 PDGFRB NDUFA5 LILRB1 CRELD2

Column: mmc1.xlsx-ST8-Unnamed_545
Genes (44): PPP1CC ARF6 CDKN1A DDR1 CMIP RGMA KLKB1 F11R GPD1 JAM3 GPNMB ANPEP DNPEP ASS1 FZD8 ROR1 TXLNA FBLN2 FGFBP2 NAGK GPR158 ERBB3 AAMDC DRG2 IL1RN NOTCH3 FCGR2A SNX5 ADAMTSL4 MEGF11 CDC26 GTPBP2 EPHA2 NIT1 VMO1 MPO PDIA4 RCOR1 TMEM106A NOS3 ZFYVE19 DPT LCAT REPS1

Column: mmc1.xlsx-ST8-Unnamed_546
Genes (44): PRSS53 CD101 DTNB TNFRSF21 TARBP2 SWAP70 ENO2 TLR4 DNPEP CDC27 LHPP ITGBL1 A1BG CNTN4 GOLGA3 EPS8L2 HS6ST1 PADI2 IL4R INPP1 TBCA OSCAR PSPN HMGCL MTDH TTF2 SCARA5 EVI5 LSP1 MAPK9 DYNLT1 CMC1 AGXT CASP10 PDGFC GRPEL1 PTPN1 CD300C ACADSB ITGA2 SBSN MSTN PTPRK BOC

Column: mmc1.xlsx-ST8-Unnamed_547
Genes (43): PIKFYVE C1QTNF1 SLAMF8 SCARF1 MYH9 L1CAM PCOLCE ZFYVE19 CA12 IQGAP2 DYNLT1 HEXIM1 PSIP1 FRZB LCP1 TXLNA PCSK7 S100A14 S100P XRCC4 NEO1 SIGLEC7 BAIAP2 CD5 FLT1 CALCOCO2 FCRLB CDH2 PSRC1 ARB2A SOD3 PI3 C5 COLEC12 BLNK IPCEF1 FSTL3 NPTX2 VWF KIF1C F2R RCOR1 FKBP7

Column: mmc1.xlsx-ST8-Unnamed_548
Genes (44): CPA1 SMAD3 CX3CL1 CD276 FAS COMP COL15A1 PTEN TNFSF10 TEF DXO PMS1 APOC1 NINJ1 GGT1 TIMP4 FLI1 SLMAP LBP CST6 KLK7 SCGN NTRK3 SUSD2 RBPMS2 CMIP SEMA7A ACADSB HTRA2 NFX1 SERPINA1 SFRP1 CSPG4 F10 EFNA4 MMP3 TNFRSF19 LILRA2 LRRC37A2 SERPINB8 BIRC2 L3HYPDH GFRA2 PTPRM

Column: mmc1.xlsx-ST8-Unnamed_549
Genes (44): USP25 TGFB2 RAPGEF2 CD40 SAMD9L ENOX2 CD70 TXNDC15 CALCOCO2 DLK1 FGFR4 VEGFC DNAJC9 PDGFA GALNT3 PDCD1 BMPER LRRC59 TIE1 FMNL1 DNAJC6 PLAT EFNA1 RGMA KLK11 SPP1 DPP4 CDA ANXA3 SORD EGFLAM IFNLR1 IL34 PPM1F COMMD1 BMP6 FLT1 NOS3 SHMT1 THY1 TARBP2 PPP1R12A NFKB1 ADAM12

Column: mmc1.xlsx-ST8-Unnamed_550
Genes (43): KRT5 RFC4 IL17RA CTSC GNPDA2 SCGN CDKN1A DNAJC21 LTBP2 FAM20A STXBP1 SERPINI1 PTH1R NT5E ENO3 CD2 VCAM1 TXLNA ABHD14B FABP5 RCC1 LAT SPINT1 C7 L3HYPDH STXBP3 FKBP7 CLEC5A SORCS2 ISM1 HSD17B14 TYMP RNASE4 SBSN TTR MYL11 OTUD6B DRG2 BCHE EDA2R SHMT1 PLA2G7 DTX3

Column: mmc1.xlsx-ST8-Unnamed_551
Genes (44): ECM1 CMC1 LYVE1 HMGCL FLI1 CFP HEG1 VNN1 NFKB1 CES1 SNX9 APOBR SEMA4C RBP5 CLU CD14 UBE2Z GGACT CLEC7A RGMA CD69 KLK10 KLF4 FAS FLT4 NFIC NCAM1 ABHD14B PPP1CC SEMA4D SCLY NCS1 CASP7 SEC31A LAYN EVI5 PRRT3 A1BG AIFM1 LAP3 MMP7 BID ARF6 MAMDC4

Column: mmc1.xlsx-ST8-Unnamed_552
Genes (43): CNTN3 BAG4 PPP1R14D EIF4G3 PTPN1 CYTL1 ADA GIMAP7 SFRP4 CCL2 CETN3 GCC1 CDC27 RWDD1 CALCA FCRL1 CFH CEBPA TNFSF13B GHR SUSD1 CTSO HPSE IL1R1 DMD VPS53 FRZB TF NRP2 PLXDC1 MYCBP2 STXBP3 WIF1 LRFN2 GFRA1 CPM PRKAB1 SIGLEC6 ENO2 THBS2 RBPMS2 TGFBR3 KLK11

Column: mmc1.xlsx-ST8-Unnamed_553
Genes (44): PDIA4 HHEX SOD3 TXNRD1 PTPRS TTR ITGB2 COLEC12 HAVCR2 ARF6 WNT9A CD93 NINJ1 RAPGEF2 KRT8 DNAJB6 PTGDS ARHGAP25 LY96 IL6 FLI1 ST6GAL1 HTRA2 HEXIM1 NAMPT TK1 CA12 LAT AKT1S1 CILP KLK14 TWF2 NRCAM IL22RA1 CHGA CHM CNTN2 ENO3 HSPG2 FABP1 MST1 SPINK1 PRUNE2 ICAM3

Column: mmc1.xlsx-ST8-Unnamed_554
Genes (44): STC2 SPINT2 C19orf12 ANPEP JAM2 LIFR LCAT NFX1 ANXA3 OCLN TP53I3 SELE IL4R IL34 NEXN LAT NELL2 LDLRAP1 NOS3 TIMP4 CD38 CDC27 CST7 CRADD TLR4 MEGF11 BCL2 CCER2 USP25 SNRPB2 LAG3 SYAP1 FGFR2 TP53 AXL COL15A1 GLRX VSIG4 SHMT1 NFATC3 NPTXR KLF4 DNAJC9 MST1

Column: mmc1.xlsx-ST8-Unnamed_555
Genes (43): NOTCH1 SORBS1 IL18 CDC26 HEXIM1 DPT DNPH1 EPHA1 ANGPTL2 ABHD14B CFI CLEC12A PDGFRB LTB MIA SNX9 RASSF2 DRG2 VWF GIMAP8 DNAJC21 ACE GUCA2A LILRB5 APOH XRCC4 SPINK5 SBSN PPP1R2 SEMA4C FKBP14 NFATC3 PMS1 PPM1F PDGFRA SMTN GPD1 L3HYPDH BCL2 CCL21 CXCL16 CA3 CLEC4G

Column: mmc1.xlsx-ST8-Unnamed_556
Genes (43): DPP6 SCARF2 CXCL10 GLIPR1 GGT1 FUOM CALB1 ANXA2 RASSF2 CRLF1 CD36 RGS10 TGFBR1 IL2RA CSF2RA LONP1 STXBP3 SPON2 SDC1 SERPINE2 CTHRC1 ERBB2 RELT CCL2 ASS1 MYCBP2 LEP STX1B PI3 PPP1CC NFX1 IL1RN NFKB1 NPTX2 SNAP29 SGSH TNFRSF13B MVK FES REPS1 SPAG1 RSPO3 DXO

Column: mmc1.xlsx-ST8-Unnamed_557
Genes (43): NFYA PPM1F SNCG DNAJB6 FBLN2 MINK1 NAMPT B3GNT7 TIMP4 EPS8L2 IL16 RBPMS2 LRRC37A2 NPY ORM1 FCAR FLT3LG ITGAV CDCP1 APOE SPTLC1 MYL3 AKT3 PLAU LTB ARF6 CCND2 FGR FABP4 SIAE STK11 SCARA5 PTPN1 TREM2 ASPN ANXA1 DNPEP TEK BAMBI CSF2RB CES1 SEC31A TMEM106A

Column: mmc1.xlsx-ST8-Unnamed_558
Genes (42): SMTN CASP10 XCL1 ARHGAP25 NEDD9 SOD3 RNASE4 RSPO3 MB BCR TXNDC15 FUT8 BTN3A2 HSD17B14 MPI EFNA4 IL33R CDC27 F10 RAB2B PDGFA GALNT2 ISM1 SOX9 SUSD5 CA3 GPKOW RCC1 DTNB DYNLT1 HS1BP3 SELP TIMP4 CDSN ICAM1 TWF2 C1GALT1C1 IL1R1 ANGPTL4 HRC PHYKPL CDH6

Column: mmc1.xlsx-ST8-Unnamed_559
Genes (43): CDC26 PPP1CC SUSD5 BID OLR1 SCN4B PTPRB SLITRK2 PCDH1 SIGLEC9 IL15RA LEO1 STC1 ACP5 CIT IGFBP3 MANSC1 COL6A3 IL6 HSPG2 NFX1 ACHE ZBP1 VSIG10 DPP6 NFIC NID1 COMP TXNDC15 NECAP2 SNAP23 STX1B MST1 CCT5 FCRLB RPA2 WFIKKN1 CDH1 CSF3R IL32 ZHX2 BIRC2 CDH15

Column: mmc1.xlsx-ST8-Unnamed_560
Genes (43): PNLIP FBP1 TMEM106A FGR SOST SERPINI1 PENK RRM2 GM2A ANGPTL7 MPRIP SELPLG CLMP PIBF1 CELA3A FLT1 PGF DNPEP KLK13 PODXL TBCC PI16 KRT18 GBA1 CEBPA C4BPB FDX1 ITPR1 DNAJC9 SPINK5 RARRES1 GLRX5 PTK7 TNFRSF10B AKT1S1 RWDD1 ANXA3 NFATC3 PPM1F TREM2 TCL1A PEAR1 LAMA4

Column: mmc1.xlsx-ST8-Unnamed_561
Genes (41): HNMT PTGR1 SMAD3 IDUA TNFRSF1B DYNLT1 L1CAM DRG2 DNAJC21 AKT1S1 CD109 PDGFB CPB1 SNED1 HS1BP3 ADAM23 PPL PALM TJAP1 GCHFR PPM1F PRSS53 BIRC2 CEACAM8 MAMDC4 SERPINI1 PLXNA4 CPXM1 NT5E SIGLEC1 SCG3 SPAG1 JAM3 PTK7 ADAMTSL5 FADD NTRK3 FAM20A CD226 NUDT16 PLIN1

Column: mmc1.xlsx-ST8-Unnamed_562
Genes (40): CPXM2 SCLY RRM2B SPOCK1 CASP10 SERPINE1 GLRX ACY1 EVI5 HRC TF MVK NFIC IRAK1 PCDH7 NSFL1C PEAR1 NGFR ITGA2 SPAG1 NFKBIE MDK FST CA3 RAPGEF2 CD300E NECAP2 POF1B CXCL5 AHNAK2 TIE1 CSF3 TYRO3 KLK14 ANGPTL1 MYCBP2 SRPK2 ERBB3 LYVE1 TLR2

Column: mmc1.xlsx-ST8-Unnamed_563
Genes (41): CES2 CILP RWDD1 SPINK1 APOA4 FNTA SFRP1 OXT CXCL16 VASN NEXN VCAM1 NPTX2 RAPGEF2 SERPINE2 PTPRK FCGR2B C7 NRP2 BAIAP2 COQ7 FGR C1QL2 OPLAH ZBTB16 VASP GGH CCL11 TP53 CNTNAP2 CNTN3 PAMR1 OLR1 SCGN DNAJC9 PPP1R2 POF1B ANXA1 NACC1 MME TNFAIP8

Column: mmc1.xlsx-ST8-Unnamed_564
Genes (42): SOX9 PKD2 VIT INPP5D CR1 PCYT2 ITGB2 IL6R MCFD2 JAM2 MSR1 CD79B CETN2 CYTL1 CEP85 LRRFIP1 SIGLEC9 PNLIP AKT3 CANT1 BRDT USP25 TFPI2 CDNF NRP2 RILPL2 RBPMS2 CLEC4A HS1BP3 DRG2 YTHDF3 ACE PIBF1 CCL27 NHERF1 SCARF1 SCGN ICAM3 PRUNE2 AKT1S1 FCGR2B PAG1

Column: mmc1.xlsx-ST8-Unnamed_565
Genes (42): STAMBP TWF2 SRPK2 DPT COCH VSIG4 MERTK LBR RELT ANGPT2 HSD17B14 ANXA2 CCL7 MSRA GLA APOC1 AIFM1 USP25 ABHD14B BAMBI EVI5 CUZD1 CPPED1 PTPRR SIGLEC10 VSIG2 C1GALT1C1 PTN GLRX S100A14 ADAMTSL2 IL1RN PARP1 ICAM3 RABEP1 SMPD1 RARRES1 TXNDC5 TNFSF10 SPINT2 PKD2 GMFG

Column: mmc1.xlsx-ST8-Unnamed_566
Genes (41): DNMBP APBB1IP ACHE NECAP2 PLEKHO1 SMAD3 ARHGEF1 HEPH WFDC2 AGT EGFLAM ALDH5A1 ITIH4 CIT ACVRL1 CCL21 ABHD14B CCND2 DLK1 RBPMS2 SMTN LETM1 LCP1 CCL2 GGT1 LIF VASP IGSF21 ACE2 CLEC4G PRSS8 ASGR1 ICOSLG ESYT2 BLMH MILR1 SNAP25 OSCAR SERPINE2 AKT3 TDRKH

Column: mmc1.xlsx-ST8-Unnamed_567
Genes (41): IL17D ITGAL PI16 SERPINB8 CD109 CPA2 CA4 MZT1 LTBP2 IL1RN VSIG10 ORM1 FARSA AMOTL2 CRLF1 CYB5R2 QPCT DNAJB6 LRPAP1 TIE1 ARL13B PAFAH2 ADAM8 YTHDF3 APOBR B3GNT7 RWDD1 ITIH4 STAMBP ITGAV MEGF11 GALNT2 SCN4B ACHE IGBP1 ANXA3 PIBF1 EFNA4 STIP1 FGFBP2 RFC4

Column: mmc1.xlsx-ST8-Unnamed_568
Genes (40): NIT2 NFASC CFH BLNK GLRX QPCT SIRPA SYTL4 CCL2 PNMA1 BMPER GBA1 FOLR1 FBP1 MST1 ADAM9 MDK LILRB1 PVR MAD1L1 BACH1 IL32 B3GNT7 RGMA TCN2 CLSTN2 SSC5D PODXL2 CAPG ANXA3 ERMAP FABP3 VCAM1 NIT1 MTDH CD84 LRIG3 DNAJC21 TMEM106A AHCY

Column: mmc1.xlsx-ST8-Unnamed_569
Genes (42): CD99L2 FGFBP2 GGACT CLEC14A ROR1 COL5A1 CSPG4 NFE2 C1GALT1C1 IFNLR1 KLRB1 AIFM1 PRSS27 ACTN2 NFATC3 ENPP2 CDSN AMIGO2 FABP4 ADAMTSL5 PENK TACSTD2 KHK CPPED1 SCG3 PDGFB CSF1R PADI2 NUCB2 DNAJB6 ITGB7 NTF3 AMFR CEP170 PODXL2 PMS1 ADA PSIP1 FGA DNAJC21 GNLY SLIT2

Column: mmc1.xlsx-ST8-Unnamed_570
Genes (41): CASP10 PPP1R2 KLRD1 RCOR1 PPP1R12A MST1 PPP1R14A MILR1 QSOX1 SDC4 MYCBP2 SNAP29 TNFSF13B SERPINE1 RRM2B CLGN ACP5 ARHGEF1 DTX3 FGA CXADR ENPP7 GDF15 BNIP2 GGACT CIT CORO6 LY96 CNPY4 ANPEP PRCP CSPG4 CSF3R CCL11 SRPK2 CD40 ISM1 TCN2 LMNB1 ITGBL1 SERPINA1

Column: mmc1.xlsx-ST8-Unnamed_571
Genes (41): MCTS1 TTF2 ICAM1 CNTNAP2 CA12 C1QTNF1 CA3 LIPF SPRR3 C1QL2 C1QA GBA1 CD27 NAMPT DFFA EPHA1 LRG1 PAFAH2 A1BG VASP RNF41 EPHB6 CD40 CRIM1 SNRPB2 GALNT7 SERPINE2 CXADR SORD LY6D HHEX NT5E WFDC1 IL7R PAK4 CSPG4 ADAMTS15 CDH5 NFATC3 FCN1 SLMAP

Column: mmc1.xlsx-ST8-Unnamed_572
Genes (41): NOS3 IL18R1 FCGR2A FLT3LG PLXNB3 LMOD1 MYCBP2 ERI1 COMT VSIG2 HNMT RBM17 TXLNA KLK13 LRRFIP1 LILRB4 CD34 RBFOX3 CA14 NT5E IL18BP MEGF11 NUDT16 MFAP5 PDGFRA STAM SFRP4 NEXN CEP85 AZI2 TACSTD2 PLA2G2A GFRA1 IST1 CLEC1B DPP6 RRM2B SNCA KCTD5 PDGFB SCLY

Column: mmc1.xlsx-ST8-Unnamed_573
Genes (40): CD93 CILP SMTN C1QL2 TNFRSF10B PTN GZMA CXCL3 SDC1 AGRP CPPED1 MOCS2 SPON2 ACY3 PCYT2 KLRF1 CPA2 ESYT2 NT5E ENTPD2 CMC1 STC1 SBSN S100A14 TNC SNAP29 PTGR1 RBP5 NTRK2 TARBP2 INPP1 MED18 FAP FGR MTDH CNPY4 TPSAB1 COL15A1 LRG1 GFRA2

Column: mmc1.xlsx-ST8-Unnamed_574
Genes (40): VAMP8 MRI1 CILP TNFRSF4 NTRK2 LRPAP1 STK11 RP2 DGCR6 TF SCLY F11R PAG1 CEP85 NIT1 CDH2 ECI2 CDA VPS37A CXCL16 GMPR2 SEMA4C TNFSF8 MZB1 STX1B HS1BP3 CAMKK1 ALDH5A1 TEK DHRS4L2 PLXDC2 LAMA4 SPINT1 GALNT10 RABEP1 PAK4 SMAD3 LIFR MYH9 ANG

Column: mmc1.xlsx-ST8-Unnamed_575
Genes (40): VSTM2L FRZB LIFR ANG APOL1 ESYT2 GBA1 STC2 TYRO3 BCAT1 CDKN1A GLIPR1 ADAMTSL5 SNCA RCOR1 RELT PLIN1 ENDOU FOLR2 TPR TGFBR3 DTNB AMOTL2 PTS SPINT1 NECAP2 SYTL4 APOA1 OSMR TIE1 CA3 PMS1 FCGR3B DNER PADI2 REG1B NIT2 SMTN MTHFSD SORBS1

Column: mmc1.xlsx-ST8-Unnamed_576
Genes (41): PIBF1 ASPN ZHX2 THBS2 IL7 DPP10 PPP1R12A MPO GPNMB RCOR1 TNC HMOX1 ACTN2 SOX9 NINJ1 COMP IL18 CLSTN2 RTN4R CD276 BAMBI DPP6 CASP10 TARBP2 VASN SORBS1 DTYMK FLT4 VCAM1 LCP1 AAMDC STIP1 NIT1 MAP2 NT5C CD36 ORM1 SCG2 HMGCL YOD1 PCDH9

Column: mmc1.xlsx-ST8-Unnamed_577
Genes (41): DDR1 PADI2 VIT CD7 CD101 PLXNA4 GNLY BCL2L11 CD248 EDA2R RNASE4 TTF2 BTN3A2 HTRA2 ITGB7 FGR LRIG1 AGXT AIFM1 CASP10 ARB2A SIL1 SLMAP JAM3 COMMD1 BMP6 CD2AP REEP4 CNPY4 NTF3 MERTK RTN4R SNX5 HGF HS6ST1 VAMP8 SHMT1 IL15RA PI3 WNT9A S100A14

Column: mmc1.xlsx-ST8-Unnamed_578
Genes (41): CD22 RCOR1 DAPK2 SMAD3 HS1BP3 PRRT3 SNX9 ADAMTSL2 MERTK CCL22 HMGCL STAM AMIGO2 LMNB1 TXLNA L3HYPDH F12 CNTN4 TBCA PCDH7 SIRPA VSTM2L SLC27A4 SDC4 SWAP70 OXCT1 KLK11 DFFA CHCHD6 HGF LBR SOX9 S100P BLMH PLAU SCARF2 RBP7 PAK4 NEO1 ARHGEF1 HSPG2

Column: mmc1.xlsx-ST8-Unnamed_579
Genes (40): PTPRC YOD1 TIE1 CD86 DKK3 SSH3 SRPK2 CD200 CLGN ARF6 GPC1 TNFSF10 NFASC HTRA2 LBP CMC1 TARBP2 PRTG NFKB1 S100P CLMP CXCL10 CD248 NPL LRRC25 SLMAP TNC SUSD1 NECAP2 RECK SEMA6C DDHD2 PTPRK CDH5 IL15RA PDGFB SLURP1 ZFYVE19 LAIR1 OLR1

Column: mmc1.xlsx-ST8-Unnamed_580
Genes (40): ATG16L1 PTPRS CDC27 MERTK VCAM1 VPS37A CALB2 CD6 HHEX FRZB LACTB2 KDR ITGAM TK1 CLEC14A PBLD ECHDC3 PIBF1 VAMP8 IL34 EIF4G3 WFDC12 DDAH1 TARBP2 CMIP PTPRF PI16 FCGR2A L1CAM SLITRK2 PPP1R14A PTPRN2 PNLIP SCAMP3 WARS1 STK24 LEO1 LYVE1 VASP APOC1

Column: mmc1.xlsx-ST8-Unnamed_581
Genes (39): BLMH RBM17 L3HYPDH PRCP DNAJC6 FOXJ3 CD200 ZBTB17 INPP1 TRAF3 ROBO1 SEL1L HEXIM1 DPP4 KLK7 CD209 CGREF1 ANGPTL1 UNC5D ERN1 VSTM2L TIMP4 MCFD2 SLIT2 CEP85 SEC31A LUZP2 SNED1 LRRC25 SEZ6L2 CD2AP CDKN1A YTHDF3 EIF4EBP1 EPO PTGR1 PDCD1 LRRC37A2 LAIR1

Column: mmc1.xlsx-ST8-Unnamed_582
Genes (39): EP300 VCAN HMGCL CLEC5A DAPK2 PTH1R AIFM1 NFX1 CDHR1 GPNMB SNAP25 NINJ1 KRT8 VASP CPPED1 ENO2 CDHR5 KRT5 WIF1 NID1 CNTN3 MFAP5 CALB2 PRSS22 SERPINA4 LPO CST6 SORCS2 PIGR RFC4 RP2 TNR ANGPTL7 YOD1 ADAMTS15 CD207 S100A14 COQ7 NFKB1

Column: mmc1.xlsx-ST8-Unnamed_583
Genes (39): SMAD3 RECK PADI2 HTRA2 COCH FKBP7 ITGAM ABCA2 MASP1 FABP3 PEAR1 PMS1 OTUD6B SUOX PPM1F ACP6 LY6D EFHD1 FGF12 NMNAT1 IL15 CYTL1 ANXA11 SELPLG ITGB2 CD2AP ECM1 YTHDF3 MAMDC2 PDGFRB MAPK13 ARHGAP25 PAFAH2 PBLD ARHGEF1 SHMT1 RGMA VNN1 GZMA

Column: mmc1.xlsx-ST8-Unnamed_584
Genes (39): FGFBP2 ASPSCR1 PPBP CD300A CRNN CDC26 TNFRSF6B OGN IPCEF1 SNX9 VSIG4 SYTL4 RCOR1 DAPK2 TFPI2 NRP2 MZB1 PTH1R EIF4EBP1 NFIC EIF4G3 FAP GFAP ADA ARHGAP25 FLI1 DMD PI16 PCDH12 CYB5R2 NACC1 SEZ6L2 NEO1 CD276 EFHD1 VMO1 MTUS1 MCFD2 SUSD4

Column: mmc1.xlsx-ST8-Unnamed_585
Genes (39): SMOC1 DNM3 ENO3 COMMD1 NTRK2 DDHD2 L3HYPDH PRSS8 PAG1 CSF2RA GGH ARF6 IRAK1 ASS1 ACTN2 TCN2 GCC1 DSG3 AZI2 ITGA2 TARBP2 EPHB4 FABP1 S100A12 CD58 SPINT2 CRLF1 EP300 ANGPTL1 AIFM1 FLRT2 PPP1R12A GBP1 PLEKHO1 EFNB2 MCTS1 VNN1 SLAMF6 GPD1

Column: mmc1.xlsx-ST8-Unnamed_586
Genes (39): CPA4 CDC27 RWDD1 NFKB1 LAYN MAMDC2 DNPEP IL1RN SIGLEC1 EIF4G3 CXADR CD48 MSTN SCRN1 PAFAH2 BAIAP2 VPS37A IL4R LAT NTRK3 ADAMTS4 PCSK9 COL5A1 BOC GGT1 MARCO TFRC CD200R1 MAPK13 REPS1 SORCS2 NMNAT1 FZD8 MTDH CA14 PRRT3 DNER ANG FNDC1

Column: mmc1.xlsx-ST8-Unnamed_587
Genes (40): HEXIM1 SUSD2 PCDH12 DUSP13B EPHA4 SUSD1 TGFA OSMR GALNT7 FABP3 AKAP12 AKT1S1 FRZB PLXDC1 GOLGA3 IL16 TNFSF13B KRT8 ACE2 RAPGEF2 ARB2A CLEC1A SEMA7A TP53I3 PMS1 CNPY4 MAD1L1 LDLRAP1 IL18 FCN2 NOTCH2 DYNLT1 TDP1 OSCAR GFRA2 ICAM2 SCAMP3 ITGAV IGSF3 CACNB3

Column: mmc1.xlsx-ST8-Unnamed_588
Genes (40): TK1 SCGN RSPO3 PPP1R12A CDA NFX1 SPP1 BCL2 MYL11 CA12 GCNT1 B3GNT7 CD7 FGFBP3 APBB1IP ACTN2 BCL2L11 LRRC37A2 DLL1 FST SEC31A S100A12 MAGED1 PAK4 TNFRSF21 TFPI2 LRRC38 SCAMP3 NUCB2 GPRC5C LRIG3 SCG2 LILRB5 HPSE FDX1 OGN KAZALD1 PLXNB3 FGFBP2 MTIF3

Column: mmc1.xlsx-ST8-Unnamed_589
Genes (40): PCDH12 BLNK CX3CL1 SPINT1 CTSO CD4 FLRT2 NSFL1C IL34 LAYN IRAK1 TCN2 PTPN1 SNCA KDR SCRN1 ACP5 EGLN1 LBR ISM1 GGH UNC5D IL4R MCTS1 NELL2 ACY3 SMOC1 RASSF2 TTF2 CA14 WIF1 NCAM1 SBSN PTEN PDGFA EEF1D USP25 PPM1F CA4 SEC31A

Column: mmc1.xlsx-ST8-Unnamed_590
Genes (40): SPAG1 CNTN2 PDZD2 SPTLC1 FUOM EGFLAM ABHD14B CD36 MRPL24 CTSO THBS4 LAIR1 USP25 RABGAP1L PPP1R2 PLXDC2 SOST RNF43 SIGLEC8 TRIAP1 ARHGAP25 CSF1R S100A12 CNPY4 TNC DAAM1 LPCAT2 CELSR2 BLOC1S3 IPCEF1 SEMA7A PTPRH CSF3R TNFRSF10A WIF1 EPHA1 DSC2 TXLNA STC1 THBS2

Column: mmc1.xlsx-ST8-Unnamed_591
Genes (39): SPP1 HNMT VTI1A SHMT1 PECR VAMP8 APOBR CD34 CD300E ROR1 HAVCR2 MARCO L3HYPDH CDC26 MTDH CD86 BIRC2 NPTX1 CALB2 MCAM PAK4 ABHD14B WNT9A MPHOSPH8 TNFRSF19 ADAMTS4 SCRN1 COCH SERPINE2 CEACAM8 CMC1 FAM171B UPB1 HYAL1 S100A4 TPR EEF1D TNR THPO

Column: mmc1.xlsx-ST8-Unnamed_592
Genes (38): PECR CSF2RA PMS1 CD40 CD160 AHCY LRRC37A2 NFIC RNASEH2A CACNB3 VSTM2L FABP5 SPINT1 CDH6 EPHA4 CNTN4 CLEC1A DNAJC9 CCL2 CD55 SPON2 CHAD KLRK1 VIT CCL22 FGF12 SNCA SNX9 ANPEP INHBB CRTAC1 LTBP2 RBP5 PI3 MB NFKB1 C1QTNF1 SAMD9L

Column: mmc1.xlsx-ST8-Unnamed_593
Genes (39): TF THBS2 YOD1 RNASEH2A CDH2 EFHD1 PLAU PDGFRB FUT8 DRG2 PPBP SNX15 TNC IL6 STXBP1 STXBP3 CFB PCOLCE DAAM1 GFRA2 MANSC1 RWDD1 PVR SPESP1 CCDC80 RETN DDAH1 APBB1IP ECE1 NT5E C1GALT1C1 NINJ1 GIMAP8 WIF1 VWA1 CDCP1 DNPEP CDNF DNAJB6

Column: mmc1.xlsx-ST8-Unnamed_594
Genes (38): ACYP1 MST1 PHLDB1 AKT1S1 DYNLT1 LIFR LGALS9 CD209 CA4 LCN2 SIGLEC9 PTPRM WFIKKN1 PLAUR WNT9A CIT PDZD2 SPESP1 ELN SMNDC1 SUSD4 KIAA0319 SPINK5 ANXA1 PPP1R12A EPHB4 LEP EVI5 FBLN2 PDGFA BGLAP F2R GBP1 IL18BP ARHGAP25 VAMP8 HEPH CD2AP

Column: mmc1.xlsx-ST8-Unnamed_595
Genes (38): SPON2 NFATC3 GP1BA MEGF10 NPTX2 QDPR REPS1 FNDC1 FDX1 LRRN1 PECR COL5A1 INPP5D CD27 GLRX ASS1 CETN3 VEGFC PDCD1LG2 INHBB CDCP1 SPINK1 CDA CCER2 SORBS1 ARF6 CPA2 MATN2 LRRC25 RNASET2 ACYP1 SHMT1 VSTM2L COMP BCHE CD248 DAPK2 GSTA1

Column: mmc1.xlsx-ST8-Unnamed_596
Genes (40): IGSF3 CTBS BOC LACTB2 ST6GAL1 HSPA2 LILRB2 HRC TXLNA YOD1 SNAP29 GBA1 RNASEH2A LZTFL1 SNX9 USP25 AXL CDH2 RARRES1 CR2 TXNDC15 IRAK1 THBS2 RBPMS2 FAM13A NTRK3 KRT18 NXPH3 CD207 QPCT IL15RA CDC27 SERPINE2 CHRDL1 CLSTN3 NUDT16 CD27 CHM ECHDC3 NEDD9

Column: mmc1.xlsx-ST8-Unnamed_597
Genes (39): PACS2 ARF6 CST7 NTRK3 FOXJ3 TNXB CD38 SH3GLB2 PLAT WNT9A KLK6 AGT PI16 ATG16L1 GIMAP7 STK11 CMC1 IL18R1 SERPINI1 FLT1 GALNT7 PRSS53 ITGAM DNAJC21 MIA LRRN1 PRSS22 PDGFB ABHD14B CDON RAPGEF2 HEXIM1 SH3BP1 PTP4A3 STAMBP EIF4EBP1 DLL1 SCN4B SUSD2

Column: mmc1.xlsx-ST8-Unnamed_598
Genes (40): FAP TNFSF13 SCARF2 SNED1 SERPINA5 INSR KRT5 EP300 SEZ6L2 LCN2 CA3 PDGFRA SH3BP1 DCTN1 CD2AP SPESP1 CHGB TOR1AIP1 AHCY NFX1 SELPLG STK11 SCGN ACY3 CD109 USP25 CDC27 NCAM1 SMOC1 ADAM9 COMP QDPR PSIP1 KLKB1 LIPF MAMDC4 ECI2 USP28 CCL2 C1QL2

Column: mmc1.xlsx-ST8-Unnamed_599
Genes (39): AMIGO2 HEXIM1 PPM1F DNAJB6 VMO1 MIF FES CTHRC1 NID1 SDC1 TNFRSF10A DPP6 EDA2R CEP85 WARS1 SERPINA1 TOR1AIP1 C1GALT1C1 AP3B1 PRSS27 CNTN2 ABHD14B SEMA4D CTSS ATOX1 SNCG SCARF2 TIGIT FCGR2B MMP7 DAPK2 FGR MMP8 MAPK13 AGT PLA2G7 FLT1 NTRK2 DSG3

Column: mmc1.xlsx-ST8-Unnamed_600
Genes (40): GPKOW NFX1 CCL2 INSR FGR MST1 AP3B1 NECAP2 FCN1 TNFSF13 GLO1 CD109 LRRC25 MYCBP2 SIGLEC1 TPR PCDH12 ANGPTL1 SPAG1 NPTX1 ESYT2 LYVE1 RGMB SPOCK1 GCHFR APOBR RTN4R TEK EDN1 CRIM1 PEAR1 ECM1 MARCO ANGPT2 SHMT1 SFRP4 NMNAT1 CIT HBEGF FAM13A

Column: mmc1.xlsx-ST8-Unnamed_601
Genes (40): PPM1F FTCD CCL2 S100A12 CPA2 VSIG2 COQ7 CLEC10A DNAJB6 ADAM23 MINK1 PRAP1 EDA2R IGBP1 PILRA EPS8L2 ITGA2 TGFA DMD PTS AAMDC PRSS27 TNFAIP8 PKD1 HS1BP3 NFATC3 NEXN BCL2L15 C7 HBEGF PIBF1 SNX9 SMOC2 SFRP4 HGF SNCG CIAPIN1 PRKAR2A IMPACT NPL

Column: mmc1.xlsx-ST8-Unnamed_602
Genes (40): EPHA2 SCRN1 DAG1 ACY1 MST1 SPAG1 FUT8 ENTPD6 CHAD FAS RABEP1 IGFBP3 NECAP2 CSF2RB ECE1 CD93 CHI3L1 GBA1 EIF4EBP1 FGFR2 NIT1 PRUNE2 LZTFL1 ENAH BAIAP2 CNTN3 MRPL52 LILRB4 PTPRC ADAMTSL4 SEZ6L2 PRKAR2A SLIT2 CDC27 SATB1 PGF CCL11 FST CLEC1A STK11

Column: mmc1.xlsx-ST8-Unnamed_603
Genes (40): KLK11 ANGPTL7 TNFRSF21 ITGB2 PIBF1 NFATC3 PDGFB HSD17B14 SPINK6 PTPRF SRPK2 CLEC4A GIMAP8 SEZ6L2 F2R NFX1 SAA4 SETMAR MST1 EP300 PADI2 MAMDC2 TNFRSF4 GGH IL6R TP53I3 NAA10 CHCHD6 IGSF21 CA3 SATB1 STAT2 FGFR2 AP3B1 CACNB3 TXNDC5 JAM3 CFP MPHOSPH8 TMEM106A

Column: mmc1.xlsx-ST8-Unnamed_604
Genes (38): TYRO3 LAIR1 TPPP3 DPP6 CCDC80 DNMBP RRM2B PCDH12 GCNT1 CD4 THBS4 PKD1 ABCA2 KIF1C TFPI2 SNAP29 SLIT2 ADAMTSL5 PPM1F BCL2 VSIG4 PFKFB2 CCL7 CLTA TPK1 GGT5 VSIG2 ANXA1 RCOR1 YTHDF3 CD70 PAMR1 NFATC3 NFIC SART1 FOLR2 MPHOSPH8 SPINT2

Column: mmc1.xlsx-ST8-Unnamed_605
Genes (39): STK11 PRG3 TNFRSF4 FGR SNAP29 AOC3 EGFL7 PRKAR2A ASPSCR1 FLRT2 PROS1 CASP10 CCDC134 LCP1 INPP5D PLIN3 CD83 VASP SLMAP TGFA PLEKHO1 GLIPR1 PGLYRP1 C1QL2 NIT2 ADAMTS4 CGREF1 TNFRSF11A RAB2B CX3CL1 F11R SCRN1 RASSF2 ECHDC3 MATN2 CRLF1 DAAM1 SIGLEC1 CRHBP

Column: mmc1.xlsx-ST8-Unnamed_606
Genes (40): EFHD1 STAT2 RPA2 FCER2 PTPRB DFFA SNAP23 EGFLAM KRT5 EEF1D CELSR2 NT5E ASPN CA3 AZI2 CCDC134 HS1BP3 IL16 ILKAP EPHA4 GPNMB TCOF1 NPTXR TNFRSF6B PIGR DLK1 NEDD9 CHRDL1 STK11 FOLR2 SPAG1 TARBP2 YTHDF3 DYNLT3 QSOX1 CNTN3 CEP85 RWDD1 SGSH ADAM22

Column: mmc1.xlsx-ST8-Unnamed_607
Genes (40): RBP7 GIPC2 KLK7 CILP ABL1 FST CD300A CEACAM1 HS6ST1 ANGPTL4 PDGFC TBCC SEMA4D FGR TNFRSF19 SDC4 VPS37A LCP1 RSPO3 AOC3 CDH1 BMPER RWDD1 DPP6 AKT1S1 CPPED1 HCLS1 POLR2F DSCAM PDZD2 TNFAIP8 ESYT2 SIGLEC10 DYNLT3 PNLIP DAAM1 TACSTD2 AZI2 NECAP2 FAM171B

Column: mmc1.xlsx-ST8-Unnamed_608
Genes (40): DNAJA2 ECM1 LMOD1 LIFR TJAP1 CLC HHEX CEACAM19 CPPED1 TNFRSF6B SLITRK1 CPQ OXT RBM17 C1QTNF1 C2 GLRX RGMA CD274 HCLS1 PALM CDKN1A GMPR2 CRLF1 DLL1 IGBP1 SERPINB8 DNAJB1 PTPRZ1 PECR HRG PRSS53 CTSS THBS4 CDH1 PIBF1 APBB1IP MANSC1 EEF1D FGR

Column: mmc1.xlsx-ST8-Unnamed_609
Genes (38): PIBF1 PSIP1 CEACAM19 ZBTB17 LTBP2 PTPRN2 STC1 DMD PECR RNASEH2A PLXNA4 CA4 NSFL1C ADAMTS4 AIF1 NXPH1 CXCL10 BMP6 DYNLT3 DDR1 HMGCL NIT1 TLR2 SSC5D PLA2G2A ERBB3 HS1BP3 SLITRK1 SMOC1 CSF2RB TINAGL1 EDN1 GGH CDA MILR1 ADA SORBS1 S100A14

Column: mmc1.xlsx-ST8-Unnamed_610
Genes (38): LRIG1 MPHOSPH8 SMAD3 SWAP70 GNPDA2 A1BG SRPK2 DSC2 PVR PAFAH2 PADI2 AMOT EHBP1 RSPO3 NECAP2 ALCAM PLXNA4 SPESP1 VASN HTRA2 SMOC2 DDR1 SERPINA1 CA4 SPINT1 RNASEH2A FLT3LG TFRC THBS4 TNFRSF10A LCN15 ZBTB16 PPP1R2 CAMKK1 KRT18 MFAP5 KLF4 SEL1L

Column: mmc1.xlsx-ST8-Unnamed_611
Genes (39): NFIC COLEC12 IL33R PRAP1 CDNF ATXN3 CTSH EPHA4 DSC2 CFB TIPE2 LMOD1 SIRPB1 VCAM1 FAM13A CD4 L3HYPDH RCOR1 SOX9 ADAMTS16 BCAT1 TNFSF13B GZMA SLURP1 SERPINE2 INHBB SWAP70 RGCC KHK SPOCK1 SYTL4 PIBF1 IMPACT PTK7 BCL2 SIRPA ADAM8 VASP HCLS1
